Paper: PMC5748969
Source: Rummagene, which extracts columns of genes from supplementary tables. Genes are given as human symbols even where the study used another organism, and not in the table's order.

Column: JCB_201611050_TableS1.xlsx-Sheet1-Table_S1_MS-based_analysis_of_proteins_interacting_with_FLAG_IFT20
Caption: Table S1 (Excel)
Genes (38): AZGP1, S100A8, JCHAIN, S100A9, DSC1, HSPA1B, LCN1, ACTG1, RB1CC1, CASP14, HSPA6, HSPA8, CBL, CAT, PKP1, SERPINB12, DCD, ANXA2, SBSN, ALOX12B, PRDX2, CALML5, DSG1, JUP, HBA1, LTF, ANXA1, HSPA4, GAPDH, KPLCE, APOC3, KPRP, DSP, ARG1, TGM1, UBB, LYZ, ALDOA
